Gene lists read by software from the paper's tables and supplementary files (Rummagene). Names were converted to human gene symbols, whatever the organism studied; row order is not kept.

Genes (533): AATF, ABCD3, ABCF1, ABCF2, ABT1, ACTR2, AFG2A, AIFM1, AKAP8L, ALDH18A1, ALDH1B1, AMBRA1, AMOT, AP2A1, AP2A2, AP2B1, AP2M1, AP3D1, ARAF, ARHGEF2, ARID4A, ARID4B, ARL1, ASCC3, ASPH, ASPM, ATAD3A, ATAD5, ATP5F1C, ATP6V1A, AURKB, BAG2, BAG6, BANF1, BBX, BCLAF1, BRAT1, BRCA2, BUB3, CACYBP, CAD, CAMSAP3, CCAR2, CCDC47, CCDC88A, CCT2, CCT3, CCT4, CCT5, CCT6A, CCT7, CDC42EP1, CDC73, CDK1, CDKN2A, CEP170, CEP350, CEP57, CETN2, CHD4, CHD8, CHPF2, CHTF18, CLASP2, CLPB, CLPX, CNP, COPA, COPB1, COQ8A, CPSF3, CPSF6, CRTAP, CSNK2A1, CSNK2A2, CSNK2B, CTNND1, CTPS1, CTR9, CWC27, DARS1, DCTN1, DCTPP1, DDB1, DDX1, DDX20, DDX21, DDX24, DDX39A, DDX3X, DDX5, DDX52, DHX15, DHX30, DHX9, DIDO1, DIS3, DLD, DNAJA1, DNAJA2, DNAJA3, DNAJB1, DNAJB6, DNAJC16, DNAJC7, DNM2, DOCK7, DPM1, DPY30, DSP, DYNC1H1, DYNLL1, EARS2, ECD, ECT2, EFTUD2, EHMT2, EIF3B, EIF3G, EIF3I, EIF4G1, EIF5B, ELAC2, EPRS1, ESS2, ESYT2, ETFA, EXOC1, EXOC4, FAAP100, FANCD2, FANCI, FARSA, FASTKD5, FBL, FIP1L1, FLII, FLNA, FLNC, FOXK1, FOXK2, G3BP1, GANAB, GART, GBF1, GCAT, GCDH, GCN1, GLUD1, GMPS, GNL3L, GPATCH4, GPRASP2, GTF2I, GTF3C1, GTF3C2, GTF3C3, GTF3C4, GTF3C5, GTPBP4, GUF1, H2AC18, H2AZ1, H2BC11, H2BC12, H2BC17, H2BC18, H3-3B, H3C14, H3C7, H4C16, HACD3, HACL2, HADHB, HAUS6, HAX1, HBS1L, HCFC1, HDAC1, HDAC2, HDLBP, HELLS, HERC2, HIGD1A, HLTF, HNRNPA1, HNRNPC, HNRNPL, HNRNPM, HNRNPU, HSD17B12, HSPA6, HSPB1, HTATSF1, HUWE1, IARS1, IARS2, IK, ILF2, ILF3, ING1, ING2, INTS1, INTS12, IPO4, IPO7, IQGAP1, IQGAP2, IQSEC1, IRAK1, IRS4, JAK1, KANSL2, KDM1A, KIF7, KMT2A, KNOP1, KPNA2, KPNB1, LAS1L, LLGL1, LMNA, LMNB1, LRPPRC, LTN1, LTV1, LUC7L2, MAGED1, MAGED2, MAGED4, MAP1B, MAP2K7, MAP4, MAP7, MAP7D1, MAP7D3, MARK3, MATR3, MCM10, MCM3, MCM3AP, MCM7, MCRS1, MDN1, MELK, METTL13, METTL15, MFAP1, MICU1, MICU2, MKI67, MLF2, MMS19, MOGS, MRPL10, MRPL12, MRPL37, MRPS27, MRPS34, MSH2, MSH6, MTA2, MTHFD1, MTHFD1L, MTPAP, MTR, MYBBP1A, MYCBP2, MYH14, MYO1B, MYO1D, MYO6, MYO9B, NAMPT, NAP1L1, NAP1L4, NASP, NCAPD3, NCAPG2, NCAPH2, NCOR1, NET1, NEURL4, NIPSNAP1, NIPSNAP2, NISCH, NKAP, NOC4L, NOL9, NONO, NOP56, NOP58, NSF, NSUN2, NT5DC2, NTPCR, NUBPL, NUCLEOLIN, NUMA1, NUP133, NUP153, NUP210, NUP214, NVL, OAT, OBI1, OFD1, OPA1, P3H1, PA2G4, PABPC1, PABPC4, PAF1, PARP1, PCBP2, PDCD11, PELO, PES1, PFAS, PHLDB3, PI4KA, PIK3R2, PIP5K1A, PLEC, PLEKHA5, PLEKHG4, PLS3, POLD1, POLE, POLR2A, POLR2B, POLR3A, POLRMT, PPIH, PPM1G, PPP1CA, PPP2CA, PRKDC, PRPF19, PRPF3, PRPF31, PRPF4, PRPF8, PRPS1, PRR14L, PSMA4, PSMC2, PSMC4, PSMC5, PSMD14, PSMD2, PTBP1, PTPN13, RAB11FIP2, RACGAP1, RACK1, RAF1, RALY, RANBP2, RBBP4, RBBP7, RBM39, RCN2, RFC1, RFC2, RFC3, RFC4, RFC5, RICTOR, RNF40, RPA3, RPL10, RPL10A, RPL13, RPL14, RPL15, RPL17, RPL18, RPL18A, RPL19, RPL21, RPL22, RPL22L1, RPL23, RPL24, RPL26, RPL27, RPL27A, RPL3, RPL30, RPL32, RPL38, RPL4, RPL6, RPL7, RPL7A, RPL8, RPL9, RPS10, RPS11, RPS14, RPS15, RPS17, RPS19, RPS23, RPS24, RPS26, RPS27, RPS3A, RPS4X, RPS5, RPS6, RPS7, RPS8, RPSA, RRBP1, RRP1B, RTCB, RUVBL1, RUVBL2, S100A7, SAMHD1, SAP130, SAP30, SAP30L, SART1, SDF2L1, SDF4, SEC16A, SEC61A1, SERPINH1, SETD2, SF3A1, SF3B1, SF3B2, SF3B3, SF3B4, SHMT2, SIN3A, SINHCAF, SKIC8, SKP1, SLC25A11, SLC25A13, SLC25A22, SLC25A3, SLC25A6, SLIT2, SLU7, SMARCA4, SMARCC1, SMC1A, SMC2, SMC3, SMC4, SMTN, SMU1, SND1, SNRNP200, SNRNP40, SNRPB, SNRPE, SON, SPICE1, SPTLC1, SRRM2, SSB, SSBP1, STIP1, STUB1, SUDS3, SUGP2, SUN2, TARDBP, TCERG1, TCF25, TCOF1, TCP1, TECR, TELO2, THOC2, TICRR, TIMM23, TMEM263, TMPO, TNRC18, TP53, TPP1, TRIM27, TRIM28, TRIM37, TRIP12, TRMT2A, TSPYL1, TTC27, TUBA1C, TUBA4A, TUBB2A, TUBB3, TUBB4A, TUBB6, TUBG1, TUFM, U2AF2, U2SURP, UBE3C, UBR5, UGGT1, UPF1, USP1, USP7, UTP14A, UTP15, VPS4A, WAPL, WDR48, WDR6, XPOT, XRCC5, XRCC6, XRN2, YARS1, YWHAB, YWHAG, YWHAQ, YWHAZ, ZC3H11A, ZC3H18, ZKSCAN1, ZNF24, ZNF281, ZNF512, ZNF644
Column: pone.0259128.s010.xlsx-Sheet2-BRMS1_WT
Caption: tag alone. A total of 15 purifications were completed and 5085 prey proteins identified (**S1 File**)  (XLSX)  Click here for additional data file

Genes (606): AAR2, AATF, ABCD3, ABCF1, ABCF2, ABT1, ACAD11, ACAT1, ACTL6A, ACTR2, AFG2A, AFG2B, AIFM1, AK2, AKAP8L, ALDH18A1, ALDH1B1, AMBRA1, AMOT, AP2A2, AP2B1, AP2M1, AP3D1, ARAF, ARHGEF2, ARHGEF40, ARID4A, ARID4B, ARL1, ARRB2, ASCC3, ASPH, ASPM, ATAD3A, ATAD5, ATP5F1C, AURKB, BAG2, BAG6, BBX, BIRC6, BRCA1, BRCA2, BTAF1, BUB3, CACYBP, CAD, CAMK2G, CAMSAP3, CAND2, CCAR2, CCDC47, CCDC88A, CCP110, CCT2, CCT3, CCT4, CCT5, CCT6A, CCT7, CCT8, CDC42EP1, CDC45, CDC7, CDC73, CDK1, CDK5RAP1, CDKN2A, CENPT, CEP170, CEP350, CEP55, CEP57, CEP95, CETN2, CHD4, CHD6, CHD8, CHERP, CHPF2, CKAP2, CLASP2, CLN6, CLPB, CLPX, CNP, COQ8A, CPSF3, CRTAP, CSNK1A1, CSNK1D, CSNK2A1, CSNK2A2, CSNK2B, CTPS1, CTR9, DARS1, DARS2, DCTN1, DCTPP1, DDB1, DDX1, DDX20, DDX23, DDX24, DDX39A, DDX47, DDX5, DDX52, DHX15, DHX34, DIAPH3, DIDO1, DIS3, DLD, DNAJA1, DNAJA2, DNAJA3, DNAJB1, DNAJB11, DNAJB6, DNAJC16, DNAJC7, DNTTIP1, DOCK7, DPF2, DPM1, DPY30, DSP, DYNC1H1, DYNLL1, EARS2, ECD, ECT2, EFTUD2, EHMT2, EIF3A, EIF3B, EIF3F, EIF3I, EIF4G1, EIF5B, ELAC2, EP400, EPRS1, ERAL1, ERCC2, ERCC3, ESF1, ESS2, ESYT2, ETFA, EXOC1, EXOC4, FAAP100, FAF2, FAM193A, FANCD2, FANCI, FARSA, FASTKD5, FBL, FIP1L1, FLII, FLNB, FLNC, FOXK1, FOXK2, GALK1, GANAB, GART, GBF1, GCAT, GCDH, GCN1, GEMIN4, GEMIN5, GGT7, GLUD1, GMPPA, GNL3L, GPATCH4, GPRASP2, GRWD1, GTF2I, GTF3C1, GTF3C2, GTF3C3, GTF3C4, GTF3C5, GTSE1, GUF1, H2AC18, H2AZ1, H2BC17, H2BC18, H3-3B, H3C14, HACD3, HACL2, HADH, HASPIN, HAX1, HBS1L, HCFC1, HDAC1, HDAC2, HDHD5, HDLBP, HEATR1, HELLS, HERC2, HIGD1A, HLTF, HNRNPA1, HNRNPC, HNRNPL, HNRNPM, HSDL2, HSPA6, HSPB1, HUWE1, IARS1, IARS2, IK, ILF2, ING2, INTS1, INTS3, IPO4, IPO7, IQGAP1, IQGAP2, IQGAP3, IQSEC1, IQSEC2, IRAK1, IRS4, JAK1, JPH1, KANSL2, KDM1A, KIF18B, KIF23, KIF2A, KIF2C, KIF7, KMT2A, KNOP1, KPNA2, KPNA4, KSR1, LARS1, LAS1L, LGMN, LLGL1, LMNA, LONP2, LRPPRC, LRRC59, LTN1, MAGED1, MAGED2, MAGED4, MAP2K3, MAP2K7, MAP4, MAP7, MAP7D1, MAP7D2, MAP7D3, MARK3, MAST3, MATR3, MCM10, MCM3, MCM3AP, MCM7, MCRS1, MDN1, MED12, MELK, METTL13, METTL15, MICOS13, MICU1, MICU2, MKI67, MLF2, MMS19, MOGS, MRPL10, MRPL12, MRPL37, MRPL4, MRPL53, MRPS27, MRPS34, MSH2, MSH6, MTA2, MTFR1L, MTHFD1, MTHFD2, MTPAP, MTR, MYBBP1A, MYCBP2, MYH14, MYO1B, MYO1D, MYO6, MYO9A, MYO9B, NAMPT, NAP1L1, NAP1L4, NCAPD2, NCAPD3, NCAPG2, NCAPH, NCAPH2, NCOR1, NDUFS2, NET1, NIPSNAP1, NIPSNAP2, NISCH, NKAP, NOC4L, NOL10, NOL9, NOM1, NONO, NOP56, NOP58, NSF, NSMCE4A, NSUN2, NT5DC2, NTPCR, NUBP2, NUBPL, NUFIP1, NUMA1, NUP133, NUP205, NUP210, NVL, OAT, OBI1, OFD1, OGDH, OGT, OPA1, P3H1, PA2G4, PABPC1, PABPC4, PAF1, PARP1, PCBP2, PDCD11, PDHB, PDZD11, PELO, PFAS, PGAM5, PHLDB3, PI4KA, PIK3R2, PIP5K1A, PLEC, PLEKHA5, PLEKHG4, PLEKHH3, PLS3, PNPLA6, POLD1, POLDIP2, POLE, POLE2, POLR2A, POLR2B, POLRMT, PPIH, PPP1CA, PPP2R1A, PPP2R2A, PPP6C, PPP6R3, PRC1, PRKDC, PRMT5, PRPF19, PRPF3, PRPF4, PRPF6, PRPF8, PRPS1, PRR14L, PSMA4, PSMC2, PSMC4, PSMC5, PSMD1, PSMD14, PSMD2, PSMD7, PTPN13, PYGL, RAB11FIP2, RACGAP1, RACK1, RAF1, RALY, RAVER1, RBBP4, RBBP7, RBM39, RCN2, RFC1, RFC2, RFC3, RFC4, RFC5, RICTOR, RIF1, RLIM, RNF40, RO60, RPA2, RPA3, RPL10, RPL10A, RPL13, RPL14, RPL15, RPL17, RPL18A, RPL22, RPL23, RPL24, RPL26, RPL3, RPL38, RPL4, RPL7, RPL8, RPL9, RPRD2, RPS10, RPS14, RPS15, RPS23, RPS24, RPS27, RPS3A, RPS4X, RPS5, RPS7, RPSA, RRP1B, RTCB, RUVBL1, RUVBL2, SAMHD1, SAP130, SAP30, SAP30L, SART1, SDF2L1, SDF4, SEC13, SEC16A, SEC61A1, SENP1, SERPINH1, SETD2, SF3A1, SF3B1, SF3B2, SF3B3, SF3B4, SHMT2, SIN3A, SINHCAF, SKIC8, SKP1, SLC25A1, SLC25A11, SLC25A13, SLC25A22, SLC25A3, SLC25A5, SLC25A6, SLIT2, SLU7, SMARCA4, SMARCC1, SMC1A, SMC2, SMC3, SMC4, SMTN, SMU1, SND1, SNRNP200, SNRNP40, SNRPB2, SNRPE, SNW1, SON, SPC24, SPEN, SPICE1, SPTLC1, SSB, SSRP1, STIP1, STUB1, SUDS3, SUGP2, SUN2, SUPT16H, TAF1, TARDBP, TARS2, TASOR, TCAF1, TCERG1, TCF25, TCOF1, TCP1, TECR, TELO2, THOC2, TICRR, TMEM263, TMEM33, TMPO, TNPO1, TNRC18, TOM1, TP53, TPP1, TRIM27, TRIM28, TRIM37, TRIP12, TRIP13, TRMT10C, TRRAP, TSPYL1, TTC27, TUBA1C, TUBA4A, TUBB2A, TUBB6, TUBB8, TUBG1, TUFM, U2AF1, U2SURP, UBE3C, UBR4, UBR5, UGGT1, UPF1, USP7, USP9X, UTP15, VARS1, VPS13A, VPS4A, WAPL, WDR26, WDR3, WDR36, WDR48, WDR59, WDR6, WRNIP1, XPOT, XRCC5, XRCC6, XRN2, YARS1, YWHAB, YWHAG, YWHAQ, YWHAZ, ZC3H11A, ZC3H18, ZC3H3, ZKSCAN1, ZKSCAN8, ZNF24, ZNF281, ZNF451, ZNF460, ZNF574, ZNF629, ZNF638, ZNF644, ZNF655
Column: pone.0259128.s010.xlsx-Sheet2-BRMS1_S237A
Caption: tag alone. A total of 15 purifications were completed and 5085 prey proteins identified (**S1 File**)  (XLSX)  Click here for additional data file

Genes (399): AAR2, ABCF2, ACAT1, ACTR2, AFG2A, AIFM1, AK2, AKAP8L, ALDH1B1, AMOT, AP2B1, AP3D1, ARHGEF2, ARID4A, ARID4B, ASPH, ASPM, ATAD3A, ATAD5, ATP5F1C, ATP5IF1, BAG2, BAG6, BANF1, BBX, BRCA2, CAD, CAND2, CCAR2, CCDC47, CCDC88A, CCT2, CCT3, CCT4, CCT5, CCT6A, CCT7, CDC42EP1, CDC7, CDC73, CDKN2A, CEP170, CEP350, CHD4, CHD8, CHPF2, CHTF18, CLPB, CLPX, CNP, CRTAP, CSNK2A1, CSNK2A2, CSNK2B, CTPS1, CTR9, DCTN1, DCTPP1, DDB1, DDX1, DDX24, DDX5, DDX52, DHX15, DHX9, DIAPH3, DIS3, DLD, DNAJA1, DNAJA2, DNAJA3, DNAJB1, DNAJB6, DNAJC16, DNAJC7, DOCK7, DPF2, DPM1, DPY30, DSP, DYNC1H1, ECD, ECT2, EFTUD2, EIF3B, EIF3I, EIF4G1, ELAC2, EMD, EPB41L5, EPRS1, ESF1, ESS2, ESYT2, ETFA, FAAP100, FANCD2, FANCI, FARSA, FBL, FIP1L1, FLNC, FOXK1, FOXK2, FRG1, GALK1, GANAB, GBF1, GCAT, GCDH, GCN1, GGT7, GLUD1, GPRASP2, GRWD1, GTF2I, GTF3C1, GTF3C2, GTF3C3, GTF3C4, GTF3C5, GUF1, H2AC18, H2AZ1, H2BC18, H3-3B, H3C14, HADH, HASPIN, HAX1, HBS1L, HCFC1, HDAC1, HDAC2, HDHD5, HERC2, HIGD1A, HLTF, HNRNPC, HNRNPL, HNRNPM, HRNR, HSPA6, HSPB1, HUWE1, IARS1, IARS2, IK, ILF2, ING1, ING2, INTS1, IQGAP2, IQSEC1, IQSEC2, IRAK1, IRS4, JPH1, KANSL2, KIF23, KNOP1, KPNA2, KSR1, LLGL1, LMNA, LTN1, MAGED1, MAGED2, MAP2K7, MAP4, MAP7D1, MAP7D3, MARK2, MARK3, MATR3, MCM10, MCM3, MCM3AP, MCM7, MCRS1, MDN1, MELK, METTL13, METTL15, MICOS13, MICU1, MICU2, MKI67, MLF2, MMS19, MOGS, MRPL37, MRPS27, MSH2, MSH6, MTA2, MTHFD1, MTHFD2, MTPAP, MTR, MYBBP1A, MYH14, MYO6, MYO9B, NAMPT, NAP1L1, NAP1L4, NCAPD3, NCAPG2, NET1, NIPSNAP1, NIPSNAP2, NISCH, NOC4L, NOL10, NOL9, NONO, NOP56, NOP58, NSF, NSUN2, NTPCR, NUBPL, NUMA1, NUP133, NVL, OAT, OBI1, OPA1, P3H1, PA2G4, PABPC1, PABPC4, PARP1, PCBP2, PELO, PHLDB3, PI4KA, PIK3R2, PIP5K1A, PLEC, PLEKHA5, PLEKHG4, PLS3, POLD1, POLE, POLR2A, POLR2B, POLRMT, PPIH, PRKDC, PRPF19, PRPF4, PRPF8, PSMA4, PSMC4, PSMC5, PSMD14, PSMD2, PTPN13, RAB11FIP2, RACGAP1, RACK1, RAF1, RALY, RBBP4, RBBP7, RBM39, RCN2, RFC1, RFC2, RFC3, RFC4, RFC5, RICTOR, RIF1, RNF40, RO60, RPL10, RPL10A, RPL13, RPL15, RPL17, RPL22, RPL23, RPL24, RPL27A, RPL3, RPL38, RPL4, RPL6, RPL7, RPL7A, RPL8, RPS10, RPS14, RPS15, RPS23, RPS24, RPS27, RPS3A, RPS4X, RPS5, RPS7, RUVBL1, RUVBL2, SAMHD1, SAP130, SAP30, SAP30L, SART1, SDF2L1, SDF4, SEC16A, SEC61A1, SERPINH1, SETD2, SF3B1, SF3B2, SF3B3, SF3B4, SIN3A, SINHCAF, SKIC8, SLC25A11, SLC25A13, SLC25A22, SLC25A3, SLC25A5, SLC25A6, SLIT2, SMARCA4, SMARCC1, SMC1A, SMC2, SMC3, SMC4, SMTN, SMU1, SND1, SNRNP200, SNRNP40, SNRPE, SPC24, SPEN, SPICE1, SPTLC1, SSB, SSRP1, STIP1, STUB1, SUDS3, SUGP2, SUN2, TCERG1, TCF25, TCOF1, TCP1, TECR, TELO2, THOC2, TMEM263, TMPO, TNRC18, TP53, TRIM28, TRIP13, TSPYL1, TTC27, TUBA1C, TUBA4A, TUBB2A, TUBB2B, TUBB4A, TUBB6, TUBG1, TUFM, UBE3C, UBR5, UGGT1, UPF1, USP7, UTP14A, UTP15, VPS4A, WDR48, WDR6, XPOT, XRCC5, XRCC6, XRN2, YARS1, YWHAB, YWHAG, YWHAQ, ZC3H11A, ZKSCAN1, ZNF24, ZNF281
Column: pone.0259128.s010.xlsx-Sheet2-BRMS1_S237D
Caption: tag alone. A total of 15 purifications were completed and 5085 prey proteins identified (**S1 File**)  (XLSX)  Click here for additional data file

Genes (786): AAR2, AATF, ABCD3, ABCF1, ABCF2, ABT1, ACAD11, ACADSB, ACAT1, ACIN1, ACTL6A, ACTR2, ADAR, AFG2A, AFG2B, AIFM1, AK2, AKAP11, AKAP8L, ALDH18A1, ALDH1B1, ALG13, ALMS1, ALYREF, AMBRA1, AMOT, ANKHD1, ANKRD17, AP1B1, AP2A1, AP2A2, AP2B1, AP2M1, AP3D1, ARAF, ARHGEF2, ARHGEF40, ARID4A, ARID4B, ARL1, ARMCX5, ASCC2, ASCC3, ASH1L, ASPH, ASPM, ATAD3A, ATAD3B, ATAD5, ATF7IP, ATP5F1C, ATP5IF1, ATP6V1A, AUP1, AURKB, BAG2, BAG6, BANF1, BBX, BCLAF1, BCOR, BIRC6, BLVRA, BMS1, BRAT1, BRCA2, BTAF1, BUB3, CACYBP, CAD, CAMK2D, CAMK2G, CAMSAP3, CAND2, CCAR2, CCDC47, CCDC88A, CCNT1, CCP110, CCT2, CCT3, CCT4, CCT5, CCT6A, CCT7, CCT8, CD2BP2, CDC42EP1, CDC45, CDC5L, CDC7, CDC73, CDK1, CDK5RAP1, CDK5RAP2, CDKN2A, CEP131, CEP170, CEP350, CEP55, CEP57, CEP78, CEP95, CETN2, CHD4, CHD8, CHPF2, CHTF18, CKAP2, CKAP5, CKMT1A, CLASP2, CLPB, CLPX, CLTC, CNOT1, CNOT10, CNP, COPA, COPB1, COPG2, COQ8A, COQ8B, CPSF2, CPSF3, CPSF7, CRTAP, CRTC2, CSNK1A1, CSNK1D, CSNK1E, CSNK2A1, CSNK2A2, CSNK2B, CTNND1, CTPS1, CTR9, CWC27, CXXC1, DAP3, DARS1, DARS2, DCTN1, DCTPP1, DDB1, DDHD2, DDX1, DDX11, DDX20, DDX21, DDX24, DDX3X, DDX42, DDX5, DDX52, DHX15, DHX16, DHX9, DIAPH1, DIAPH3, DIDO1, DIMT1, DIS3, DLD, DNA2, DNAJA1, DNAJA2, DNAJA3, DNAJB1, DNAJB11, DNAJB6, DNAJC16, DNAJC7, DNM2, DNMT1, DOCK7, DPF2, DPM1, DPY30, DSP, DYNC1H1, DYNLL1, EARS2, ECD, ECT2, EEF1A1, EEF1A2, EFTUD2, EHMT1, EHMT2, EIF2S1, EIF3B, EIF3D, EIF3E, EIF3F, EIF3I, EIF4A1, EIF4G1, EIF4G2, EIF5B, ELAC2, EMD, EP400, EPB41L2, EPB41L5, EPRS1, ERAL1, ERCC3, ERF, ESF1, ESS2, ESYT2, ETFA, EXOC1, EXOC2, EXOC4, EXOSC10, FAAP100, FAF2, FAM193A, FANCD2, FANCI, FAR1, FARSA, FASN, FASTKD5, FBL, FIP1L1, FLII, FLNA, FLNB, FLNC, FOXK1, FOXK2, FOXRED2, FRG1, FTSJ1, G3BP1, GALK1, GANAB, GART, GATAD2B, GBF1, GCAT, GCDH, GCN1, GEMIN4, GEMIN5, GGT7, GIGYF2, GLI3, GLUD1, GMPPA, GMPPB, GNL3L, GPATCH4, GPN1, GPRASP2, GRWD1, GTF2I, GTF3C1, GTF3C2, GTF3C3, GTF3C4, GTF3C5, GTPBP4, GTSE1, GUF1, H2AC18, H2AZ1, H2BC18, H3C14, H3C7, HACL2, HADH, HADHB, HASPIN, HAUS6, HAUS8, HAX1, HBS1L, HCFC1, HDAC1, HDAC2, HDHD5, HDLBP, HEATR1, HECTD1, HELLS, HERC2, HIGD1A, HLTF, HNRNPA1, HNRNPA2B1, HNRNPC, HNRNPF, HNRNPL, HNRNPM, HNRNPU, HSD17B12, HSDL2, HSPA6, HSPB1, HUWE1, IARS1, IARS2, IGF2BP1, IK, ILF2, INTS1, INTS12, IPO4, IPO7, IQGAP1, IQGAP2, IQGAP3, IQSEC1, IQSEC2, IRAK1, IRS4, JAK1, JPH1, KANSL2, KDM1A, KDM3B, KIAA0586, KIAA1671, KIF18B, KIF1B, KIF23, KIF2A, KIF2C, KIF5B, KIF7, KLC1, KMT2A, KNOP1, KPNA2, KPNA3, KPNB1, LARP1, LARP4B, LARS1, LAS1L, LGMN, LLGL1, LMNA, LONP2, LPCAT1, LRPPRC, LRRC59, LTN1, MAGED1, MAGED2, MAGED4, MAP1B, MAP2K7, MAP4, MAP7, MAP7D1, MAP7D2, MAP7D3, MAPKAP1, MARK2, MARK3, MAST2, MAST3, MATR3, MCM10, MCM3, MCM3AP, MCM7, MCRS1, MDN1, MED12, MELK, METTL13, METTL15, MGA, MICOS13, MICU1, MICU2, MKI67, MLF2, MLLT11, MMS19, MOGS, MRPL10, MRPL12, MRPL37, MRPL4, MRPL53, MRPS22, MRPS26, MRPS27, MRPS34, MSH2, MSH6, MTA2, MTHFD1, MTHFD1L, MTHFD2, MTMR1, MTO1, MTPAP, MTR, MTREX, MYBBP1A, MYCBP2, MYH14, MYO1B, MYO1C, MYO1D, MYO5A, MYO6, MYO9A, MYO9B, NAMPT, NAP1L1, NAP1L4, NASP, NCAPD2, NCAPD3, NCAPG2, NCAPH, NCAPH2, NCOR1, NDUFS2, NET1, NEURL4, NIPSNAP1, NIPSNAP2, NISCH, NKAP, NMT1, NOC4L, NOL10, NOL9, NOM1, NONO, NOP14, NOP56, NOP58, NSF, NSUN2, NSUN5, NT5DC2, NTPCR, NUBPL, NUCLEOLIN, NUFIP1, NUMA1, NUP133, NUP153, NUP188, NUP205, NUP210, NUP214, NVL, OAT, OBI1, OFD1, OGDH, OGT, OPA1, P3H1, P4HA2, P4HB, PA2G4, PABPC1, PABPC4, PAF1, PARP1, PCBP2, PCM1, PDCD11, PDCD2, PDHA1, PDHB, PDLIM5, PELO, PFAS, PFKL, PGAM5, PHF3, PHF6, PHF8, PHLDB3, PI4KA, PIK3R2, PIP5K1A, PKN2, PKP2, PLCH1, PLD2, PLEC, PLEKHA5, PLEKHG4, PLS3, PNPLA6, POLD1, POLDIP2, POLDIP3, POLE, POLE2, POLR1A, POLR1B, POLR2A, POLR2B, POLR3A, POLRMT, POP1, PPIH, PPP1CA, PPP2CB, PPP2R2A, PPP6R3, PRKDC, PRMT5, PRPF19, PRPF3, PRPF31, PRPF38A, PRPF4, PRPF8, PRPS1, PRR14L, PRR5, PSIP1, PSMA4, PSMC1, PSMC2, PSMC4, PSMC5, PSMD1, PSMD14, PSMD2, PSMD6, PSMD7, PTBP1, PTPN13, PTPN14, PYGL, QPCTL, RAB11FIP2, RACGAP1, RACK1, RAD17, RAF1, RALY, RANBP2, RANGAP1, RARS2, RAVER1, RBBP4, RBBP7, RBM25, RBM39, RCN2, RECQL4, RFC1, RFC2, RFC3, RFC4, RFC5, RICTOR, RIF1, RLIM, RNASEH2A, RNF40, RO60, RPA2, RPA3, RPAP1, RPL10, RPL10A, RPL13, RPL14, RPL15, RPL17, RPL19, RPL22, RPL23, RPL24, RPL26, RPL27A, RPL3, RPL32, RPL38, RPL4, RPL5, RPL6, RPL7, RPL7A, RPL8, RPL9, RPP30, RPRD2, RPS10, RPS11, RPS14, RPS15, RPS2, RPS23, RPS24, RPS26, RPS27, RPS3A, RPS4X, RPS5, RPS6, RPS7, RPS8, RPSA, RRBP1, RRP1B, RTCB, RUVBL1, RUVBL2, SACK1H, SAMHD1, SAP30, SAP30L, SART1, SART3, SBF1, SDF2L1, SDF4, SEC13, SEC16A, SEC61A1, SENP1, SERPINH1, SETD2, SETD5, SF1, SF3A1, SF3B1, SF3B2, SF3B3, SF3B4, SFXN4, SHMT2, SIN3A, SIN3B, SINHCAF, SKIC8, SKP1, SLC25A11, SLC25A13, SLC25A22, SLC25A3, SLC25A5, SLC25A6, SLIT2, SMARCA4, SMARCA5, SMARCC1, SMARCD2, SMC1A, SMC2, SMC3, SMC4, SMTN, SMU1, SND1, SNRNP200, SNRNP40, SNRPB, SNRPE, SON, SPC24, SPEN, SPICE1, SPTLC1, SQSTM1, SRRM2, SRRT, SSB, SSBP1, STAG2, STIP1, STUB1, SUCLG1, SUDS3, SUGP2, SUN2, SYNCRIP, TAF1C, TAF6L, TARDBP, TARS2, TASOR, TCAF1, TCERG1, TCF25, TCOF1, TCP1, TECR, TELO2, THOC2, TICRR, TIMM23, TIPRL, TMEM209, TMEM263, TMPO, TNPO1, TNRC18, TP53, TPP1, TPR, TRIM27, TRIM28, TRIM37, TRIP12, TRIP13, TRMT2A, TRRAP, TSC2, TSPYL1, TTC27, TUBA1C, TUBA4A, TUBB2A, TUBB3, TUBB6, TUBG1, TUBGCP2, TUFM, U2AF2, U2SURP, UBE3C, UBR4, UBR5, UBTF, UBXN1, UCK2, UGGT1, UMPS, UNC45A, UPF1, UQCRC2, USP7, USP9X, UTP14A, UTP15, UTRN, VARS1, VBP1, VCP, VIM, VPS13A, VPS4A, WAPL, WDR11, WDR26, WDR48, WDR59, WDR6, WDR76, WIZ, WRNIP1, XPOT, XRCC5, XRCC6, XRN2, YARS1, YTHDC2, YWHAB, YWHAG, YWHAQ, YWHAZ, ZC3H11A, ZC3H3, ZFC3H1, ZKSCAN1, ZNF195, ZNF24, ZNF281, ZNF318, ZNF512, ZNF574, ZNF638, ZNF644, ZNF655
Column: pone.0259128.s010.xlsx-Sheet2-BRMS1_deltaC
Caption: tag alone. A total of 15 purifications were completed and 5085 prey proteins identified (**S1 File**)  (XLSX)  Click here for additional data file

Genes (59): ALDOA, AMOT, CAD, CBR1, CCT6A, CD2BP2, CLTC, CRTAP, CWC27, DCTN1, DDX42, DLD, DLST, DYNC1H1, EEF1G, EFTUD2, EIF3A, EIF3B, EIF3C, EIF3I, EPRS1, FLNA, FLNB, HNRNPAB, HNRNPL, HNRNPU, HNRNPUL1, KPRP, MFAP1, MYH9, NIPSNAP2, NONO, NUCKS1, NUP210, OGDH, P3H1, PARP1, PLS3, PQBP1, PRPF8, PSMC4, RACK1, RPL22, RPS3A, SF3A1, SF3B1, SF3B2, SNRNP200, SNRPA, SRRT, SSB, TCOF1, TMEM263, TPR, UBR4, USP7, VCP, XRCC6, YARS1
Column: pone.0259128.s010.xlsx-Sheet2-MSD
Caption: tag alone. A total of 15 purifications were completed and 5085 prey proteins identified (**S1 File**)  (XLSX)  Click here for additional data file

Genes (25): BRAT1, BRMS1, CCDC47, FOXK2, GCN1, HDAC1, KRTAP4-6, MAGED1, MYH10, MYO19, MYO1B, NPAT, RBBP7, RPS27, RPS27A, S100A7, S100A9, SAP130, SCML2, SELENBP1, SIN3A, TERF2, TUBB2A, WDR7, XPO1
Column: pone.0259128.s007.xlsx-Z1_Z2_Z3_Z4_-2_BRMS1_2-S4_Table_Proteins_that_have_high_TopS_scores_in_the_BRMS1_wild-type_and_changing_in_the_mutants
Caption: a high TopS value in BRMS1WT, to demonstrate an increased likelihood of binding ratio (**S4 Table**)  Proteins that have high TopS scores in the BRMS1 wild-type and changing in the mutants.(XLSX)  Click here for additional data file

Genes (53): BBX, BRAT1, BRMS1, BUB1, CCDC47, CSE1L, CTBP1, ECD, ELAC2, FOXK2, GCN1, H2AC18, HDAC1, HNRNPC, ING1, ING2, KRTAP4-6, LSM12, MAGED1, MCM4, MYH10, MYO19, MYO1B, MZT2B, NPAT, NUP133, RBBP7, RPS27, RPS27A, S100A7, S100A9, SAP130, SAP30, SCML2, SELENBP1, SIN3A, SINHCAF, SRSF9, TBC1D10B, TERF2, THTPA, TNRC18, TTC27, TUBA4A, TUBB2A, UBN1, USP1, USP39, WDR3, WDR7, XPC, XPO1, ZXDC
Column: pone.0259128.s007.xlsx-Z1_-2_BRMS1_2-ncbi_gene

Genes (111): ACTB, ARHGAP39, ATP5MC2, BAHCC1, BRAT1, BRCA2, BRMS1, CCDC47, CDC42EP1, CHTF18, CNP, COPB1, DDB1, DDX20, DNAJA3, ECT2, EDC3, EEF1A1, FAHD2A, FBL, FOXK2, GART, GCN1, GPN1, GTF2I, GTF3C1, GTPBP4, H3C7, HDAC1, HNRNPF, HNRNPL, IARS2, ING1, KIAA0586, KIFBP, KRTAP4-6, MAGED1, MCM3AP, MGA, MRPL10, MSH2, MTHFD1L, MTOR, MYH10, MYO19, MYO1B, NASP, NME1-NME2, NONO, NPAT, NTPCR, NUMA1, NUP153, OPA1, PELO, PEX1, PHGDH, PRR14L, PSMC5, RBBP4, RBBP7, RBM14, RBM39, RFC4, RPL10, RPL23, RPL3, RPL32, RPLP0, RPS15, RPS2, RPS27, RPS27A, S100A7, S100A9, SAP130, SCML2, SEC16A, SELENBP1, SERPINH1, SETX, SHMT1, SIN3A, SKIC2, SNRNP200, SNRPA1, SON, SPAG9, SRRM2, SRSF3, SUCLA2, SUDS3, TBCD, TCERG1, TCP1, TERF2, THOC3, TRMT2A, TSC2, TUBA1C, TUBA4A, TUBB2A, TUBB3, TUBB6, U2AF2, UBR5, USP39, WDR7, WWP1, XPO1, XPOT
Column: pone.0259128.s007.xlsx-Z2_-2_BRMS1_2-ncbi_gene

Genes (206): AARS2, ABT1, ACTB, AHDC1, ALDH18A1, AQR, ARAF, ARF4, ARHGAP39, ATP2A2, ATP5F1C, ATP5MC2, ATXN10, AURKB, BRAT1, BRCA1, BRMS1, BUB1, BZW1, CCDC47, CDC42EP1, CDCA8, CDKN2A, CNP, COPB1, COPG2, COQ8A, COQ8B, CSE1L, CSNK2B, DDB1, DDX20, DGKE, DHX15, DNA2, DNAJA3, DNAJB2, DVL2, DYNLT1, EARS2, ECD, ECT2, EEF1A1, ELAC2, ESYT2, EXOC1, EXOSC10, FAHD2A, FASTKD5, FBL, FBXO7, FIP1L1, FOXC1, FOXK2, GART, GBA1, GCN1, GPN1, GTF2I, GTF3C1, GTPBP4, H1-3, H3C14, H3C7, HACL2, HDAC1, HDAC2, HJURP, HLTF, HNRNPC, HNRNPF, HNRNPL, HSD17B12, IARS2, INCENP, INTS1, INTS3, INTS5, IRAK1, IRF2BP1, KIAA1671, KRTAP4-6, LLGL1, LTN1, MAGED1, MAGED4, MCM3, MCM3AP, MCM4, MDN1, MGA, MOGS, MRPL10, MT-ATP8, MTHFD1L, MTOR, MYH10, MYO19, MYO1B, MYO1D, NAP1L1, NASP, NCAPD3, NCAPG2, NCAPH2, NCOR1, NHP2, NME1-NME2, NOC3L, NONO, NPAT, NTPCR, NUMA1, NUP133, NUP153, NXF1, OFD1, PDCD11, PDCD2, PELO, PI4KA, POLE, POP1, PPP1CA, PRR14L, PSMA4, PSMC4, PSMC5, PSMD10, RBBP4, RBBP7, RBM39, RNF213, RPL10, RPL15, RPL18, RPL18A, RPL23, RPL3, RPL32, RPL9, RPLP0, RPS15, RPS2, RPS27, RPS27A, RPS7, RRP1B, S100A7, S100A9, SAMHD1, SAP130, SAP30L, SCML2, SEC16A, SEC61A1, SELENBP1, SENP3, SERPINH1, SETX, SF3A2, SF3B2, SIN3A, SINHCAF, SKIC2, SKP1, SLC25A10, SLC25A11, SLC25A6, SNRNP200, SNRPA1, SON, SPTLC1, SRRM2, SRSF3, SUCLA2, TAF1, TBC1D10B, TCERG1, TCP1, TERF2, THOC2, TICRR, TNRC18, TOR1AIP2, TP53, TRABD, TRMT2A, TRO, TSC2, TUBA1C, TUBB2A, TUBB3, TUBB6, U2AF2, UBE3C, UBR5, UQCRC2, VWA8, WDR7, WWP1, XPO1, XPOT, ZC3H11A, ZNF566, ZNF629
Column: pone.0259128.s007.xlsx-Z3_-2_BRMS1_2-ncbi_gene

Genes (262): AARS2, ABT1, ACTB, AGAP1, AHDC1, AIFM1, ALDH18A1, ALDH1L2, AQR, ARAF, ARF4, ARHGAP39, ATP2A2, ATP5F1C, ATXN10, AURKB, BAHCC1, BBX, BRAT1, BRCA1, BRCA2, BRMS1, BUB1, BZW1, CABIN1, CCDC47, CDC42EP1, CDCA8, CDKN2A, CHTF18, CNP, COPB1, COPG2, COQ8A, COQ8B, CSE1L, CSNK2B, CTBP1, CTR9, DDB1, DDX20, DGKE, DHX15, DNA2, DNAJA3, DNAJB2, DVL2, DYNLT1, EARS2, ECD, ECT2, EDC3, EEF1A1, ELAC2, ESYT2, EXOC1, EXOC7, EXOSC10, FAHD2A, FASTKD5, FBL, FBXO7, FIP1L1, FOXC1, FOXK2, GART, GBA1, GCN1, GPN1, GPRASP2, GTF2I, GTF3C1, GTPBP4, H1-3, H2AC18, H3C14, H3C7, H4C16, HACL2, HDAC1, HDAC2, HDAC6, HJURP, HLTF, HNRNPC, HNRNPF, HNRNPL, HSD17B12, IARS2, INCENP, ING1, ING2, INTS1, INTS3, INTS5, IRAK1, IRF2BP1, KIAA0586, KIAA1671, KIFBP, KRTAP4-6, LLGL1, LSM12, LTN1, MAGED1, MAGED4, MCM3, MCM3AP, MCM4, MCM9, MDN1, METTL13, MGA, MOGS, MRPL10, MSH2, MT-ATP8, MTHFD1L, MTOR, MYH10, MYO19, MYO1B, MYO1D, MZT2B, NAP1L1, NASP, NCAPD3, NCAPG2, NCAPH2, NCOR1, NME1-NME2, NOC3L, NONO, NPAT, NPEPPS, NTPCR, NUBPL, NUMA1, NUP133, NUP153, NXF1, OFD1, OPA1, PDCD11, PDCD2, PELO, PEX1, PHGDH, PI4KA, POLE, POP1, PPP1CA, PRR14L, PSMA4, PSMC4, PSMC5, PSMD10, RBBP4, RBBP7, RBM14, RBM39, RFC4, RNF213, RPL10, RPL15, RPL18, RPL18A, RPL23, RPL3, RPL32, RPL7, RPL9, RPLP0, RPS15, RPS2, RPS27, RPS27A, RPS7, RRP1B, S100A7, S100A9, SAMHD1, SAP130, SAP30, SAP30L, SCML2, SEC16A, SEC61A1, SELENBP1, SENP3, SERPINH1, SETX, SF3A2, SF3B2, SHMT1, SIN3A, SINHCAF, SKIC2, SKP1, SLC25A10, SLC25A11, SLC25A3, SLC25A6, SMTN, SNRNP200, SON, SPTLC1, SRRM2, SRSF3, SRSF9, SUCLA2, SUDS3, SUPT6H, TAF1, TBC1D10B, TBCD, TCERG1, TCF7, TCP1, TELO2, TERF2, TFB2M, THOC2, THOC3, THTPA, TICRR, TMOD3, TNRC18, TOP2B, TOR1AIP2, TP53, TRABD, TRMT2A, TRMT44, TRO, TSC2, TSPYL2, TTC27, TUBA1C, TUBA4A, TUBB2A, TUBB3, TUBB6, U2AF2, UBE3C, UBN1, UBR5, UNC45A, UQCRC2, USP1, USP39, VWA8, WDR3, WDR7, WWP1, XPC, XPO1, XPOT, ZC3H11A, ZNF566, ZNF629, ZXDC
Column: pone.0259128.s007.xlsx-Z4_-2_BRMS1_2-ncbi_gene

Genes (10): ARID4A, ARID4B, BRMS1, BRMS1L, HDAC2, RBBP4, RBBP7, SAP130, SAP30, SUDS3
Column: pone.0259128.s006.docx-0-Protein
Caption: these interactions have been previously published and validated in many cell lines and systems (**S3 Table**)  SIN3A known interactors and validation method.(DOCX)  Click here for additional data file

Paper: PMC8598058 (part 6 of 6)
